Paper: PMC5690691
Source: Rummagene, which extracts columns of genes from supplementary tables. Genes are given as human symbols even where the study used another organism, and not in the table's order.

Column: ppat.1006703.s021.docx-0-Analyte
Caption: Figs. There was also a tendency toward lower levels of sCD40L (p = 0.0049; **S10 Table**)  Cytokine distributions comparing individuals with any of the three Ig-like CD101 variants (rs17235773, rs3754112, rs12093834) to individuals without any CD101 PRVs.This analysis included all individuals with cytokine measurements and adjusted for cytokine panel. Odds ratios (ORs) here are defined as the ratio of odds of having a cytokine value in the top quartile given that one of these three variants is present versus the odds given that all PRVs are absent. This method of testing for distributional differences was used due to large numbers of values below the limit of detection (averages are not meaningful in this situation) along with right-skewing of higher values (making a quantile approach appropriate).(DOCX)  Click here for additional data file
Genes (14): CCL4, IL7, CCL11, CCL3, CXCL10, IL17A, CCL5, CCL2, VEGFA, CX3CL1, IL2, EGF, IL10, IL6
